Paper: PMC7541939 (part 1 of 2)
Gene lists read by software from the paper's tables and supplementary files (Rummagene). Names were converted to human gene symbols, whatever the organism studied; row order is not kept.

Column: Table_2.XLSX-Cluster_2_x_Cluster_0-ID
Caption: Seurat. A complete list of genes utilized on each GSEA analysis are provided in **Supplementary Table 2**  Gene set enrichment analysis (GSEA) for selected macrophage populations. Differentially expressed genes across pairs of analyzed myeloid clusters were uploaded into GSEA for the identification of enriched pathways, as demonstrated in Figures 5, 6  Click here for additional data file
Genes (501): CXCL2, ETF1, SIGLEC1, TGFBR2, RPS26, FAU, PLEC, NENF, SGPL1, C4B, HEXA, ATOX1, CXCL16, RPL10, WWP1, MAOA, METRNL, TMEM258, SYNGR2, RPL18, HNRNPA3, RPS8, CCR2, TMA7, GBP7, GAS6, COMT, COA5, OAT, TNFAIP3, CKB, ANXA6, BRD2, AP2A2, DDOST, VAT1, GPX3, SCPEP1, CCNL1, TBXAS1, ID2, ARF6, COX5B, LTC4S, TWF1, PDIA6, GNPDA1, AGFG1, CSTB, HSBP1, HPSE, P4HB, AP2M1, PHC2, EIF3H, NPL, CLEC12A, SLC8B1, EIF3F, RPS15, SMPDL3A, RAB1A, CTSB, H3-3A, AGTRAP, RPS27A, SESN1, DYNLL1, TNS1, RAB31, AHNAK, ARPC4, CD37, TRAPPC5, SSH2, MTSS1, FCGR1A, APOBEC1, RPS11, EIF5A, CCL3, TAB2, BTG1, ALDH2, PTMA, PIK3CD, PDGFC, CCL24, MORF4L1, RPL15, RIN2, PMP22, MINDY1, WNK1, KDM6B, ATP5PB, PRXL2B, ACTB, ATP6V0B, IL1B, PLD3, FCHO2, IFITM2, CTSD, RPS3, ARAP1, RAB11A, FGL2, CLEC10A, MAFB, PLEKHO2, BATF3, C1QA, SERPINB8, CLEC3B, RPS10, RPL26, FOSB, HINT2, CTNNA1, TNFSF12, IRGM, RPL3, DMAC1, MAN2A1, PLEKHG5, LYN, LGALS9, ITSN1, STAB1, S100A4, CFH, GPX4, ELF2, HACD4, EPS15, CCL5, RPL4, FOXP1, AAMP, MRPL52, COTL1, RPL7A, RPS17, BST2, KLHL9, RPL10A, TENT5A, KLF4, S100A6, NOP53, CYBB, MGAT1, CMTM3, SLC43A2, MATR3, SNRPF, CYRIB, MRPL33, BIN1, CTSL, TXNIP, CD53, FOSL2, ADRB2, CSF1R, TGFBI, RPS7, ECM1, SLC9A9, CX3CR1, RPL11, C1QB, GNS, RPL17, OXCT1, RPS16, LIMD2, GRN, FLNA, MAF, SNX5, TAP1, QSOX1, TMEM176A, SCAMP2, RPS13, UCP2, SNX30, CCR1, CD63, RPL21, RPL23A, RPL6, PTPRC, SSR4, TRPV4, SRI, GLUL, RPLP0, GABARAPL2, MRPL28, WLS, RPS27, OSBPL9, LGMN, TOR1AIP2, HMOX1, PPP1R9B, LBH, RPL13, SLC23A2, REPS2, MYO5A, RIT1, EDNRB, RPL24, RPL37, EHD1, RPS20, TUT7, G3BP2, HSPE1, UBC, MAT2A, RHOQ, RGL1, MT-CO1, HAL, LAMTOR4, MGST1, FCER1G, LSP1, B4GALT6, TNFRSF1B, MAN2A2, VASP, ATP6AP2, PF4, ATP6V0A1, RPLP2, GNAQ, FCGRT, ARL4C, RGS2, RBM3, SEC14L1, VIM, PPP1CA, SNX2, STX7, SPI1, RPS6, SMIM11, GRK2, SUB1, NCOA4, SCARB2, SNRPE, EFHD2, EPS8, SNX27, PTAFR, CD74, RPS24, SELENBP1, MAX, PSME1, C1QC, RNASEL, NR4A1, LIFR, CCDC12, FXYD5, LGALS3, DDX60, PLAC8, CYCS, PLA2G2D, LY96, TMEM141, AIF1, OTULINL, JUN, SLAMF9, UBE2N, RNASE4, RPL36, GFRA2, CCL7, CD44, SLC12A7, NINJ1, ANXA5, ANP32B, TSLP, GPSM3, TPP1, RPL12, OASL, PLK2, PSMD8, STARD8, RPL7, IL10RB, CELA1, RPS19, RPL39, CCL4, LPL, RGS1, ATP5F1E, MIF, SNX9, RPL23, CTSA, TMSB10, CD52, AXL, PLAU, GUSB, TREM2, CRIP1, EIF3I, PMAIP1, SKAP2, ETNK1, TMSB4X, NKTR, SMC6, RPS4X, TNFAIP8, CD302, SULF2, CCR5, SYPL1, EIF3K, EGR1, RPS23, HSP90B1, DAB2, RACK1, IGF1, DUSP6, PLBD2, RPS9, CEBPD, FYB1, HSPA5, COX8A, EEF1B2, IFNGR1, KLF2, RPS18, RPL30, SUMO2, SAT1, PLBD1, ITM2B, RPS14, ABCG1, BOLA2, HPRT1, RPL28, PPP2CA, LAMP1, ATP5F1D, APLP2, SERINC3, ETV1, RPL27, RPL35, RCN3, CORO1A, CDK2AP2, TALDO1, EEF1A1, CCL8, ELK3, TMED9, TMEM176B, RPL18A, ARHGEF3, BAX, TCF4, HMGB2, CREG1, RAN, CLTC, FAM43A, RBM17, COX7B, FBL, GLB1, MRC1, PFN1, RPS15A, CLIC1, RAB11FIP5, FRMD4B, LIPA, SNRPG, RPL31, IDH2, TFRC, ANKFY1, MPP1, ARPC2, ALOX5, DSTN, DNAJC3, UQCC3, EMP1, UBL5, ABCA1, TIMD4, RPL32, IGFBP4, RPL27A, RENBP, COLEC12, RNF144B, NAP1L1, ACTR3, SLC25A5, MSN, CIAO2A, MYL12A, GM2A, GDA, AFTPH, FGFR1, S100A11, TCN2, U2AF1, MINDY2, CFP, LST1, SH3BGRL3, EIF4A1, ADAM15, SF3B6, RPS25, RPL14, TIMP2, NAAA, SRGN, ATP5F1C, ANXA2, SNX8, ARPC1B, CP, SGPP1, F13A1, SIRPA, DUSP1, LYVE1, RPL19, ARPC5, NECAP2, RSRP1, RPL9, FKBP15, SPTBN1, RPSA, BRI3, APOE, ZCCHC24, RPS5, MPEG1, MT-ND2, ATF4, FXYD2, SELENOP, BTF3, PROS1, PEPD, FOLR2, EIF3E, TYROBP, UBL3, H2AZ1, PGAP6, DSE, GAPDH, NRP2, SEMA4A, PRDX5, IST1, CD33, EHD4, BLVRB, PGLS, PLTP, N4BP1, RPS2, CYFIP1, APRT, CFL1, SRSF9, TMEM14C

Column: Table_2.XLSX-Cluter_2_x_Cluster_3-ID
Genes (989): BATF3, LARP1, IFITM3, ARSB, TMEM185B, RGS1, CDC50A, ALCAM, MRC1, CLK1, KDM2B, TECR, SEMA4A, GIPC1, UBE2S, FCGR2B, CTSZ, DOCK2, PPIE, HMOX1, RAB1A, LBH, TRA2A, HNRNPDL, CTSS, SPP1, SLC43A2, HEXIM1, RPL17, AKR1B10, RNF121, PTP4A1, DUSP3, EWSR1, SERTAD1, TIPE2, RMND5A, RPL26, GRINA, DNAJC8, EIF3H, ARF6, MANF, PRELID1, DYNC1H1, EPSTI1, RPLP1, PLBD1, RHEB, ITGA9, ROCK2, PLTP, LY6E, KLF4, PPFIA4, AP1B1, PCBP1, ADAP2, ATP6V1A, HAL, RGS10, ATP5MC3, EEF1G, TMCC3, TAOK3, B4GALT6, COX14, IRF2, ARFGEF1, USP25, FXYD5, PPP1R15A, HK2, SMIM15, KHDRBS1, ABR, TLR2, UBA1, TCEAL9, RPSA, CRLF2, PELI1, CAPZA1, UBTF, IDH1, LGALS3, SMCHD1, TRIB1, CSK, EPS15, JARID2, SYPL1, HPS4, NPC1, CCR1, YWHAZ, SDHA, TREM2, MGAT5, TCF4, SRGAP2, GNG5, RAB7B, ZMAT2, ATP5F1E, CHURC1, CSF2RB, UBE2H, SLK, COMMD6, GNB1, SSR4, LAMP1, TMEM33, ZCCHC24, CEBPG, ARL8A, EMP1, CD44, CTNNA1, EIF4G2, EIF4G3, LHFPL2, FGL2, GNAS, PEPD, CDK9, MRPL33, RGL1, MT-ND5, SDC4, DCAKD, ZBP1, DPYSL2, PTPRJ, CEBPA, TMEM256, GLS, COX17, TRIM25, HCST, TGFB1, MPEG1, ITGB1, DTX4, CPQ, MBNL2, TSPAN13, JUND, POLR2A, CFP, ATOX1, GNGT2, PPP3R1, SLC71A2, RANBP1, ZYX, RPL10A, MMP12, DOK2, MARCKSL1, TMEM86A, S100A11, CLEC12A, NFIL3, TOMM20, MAPK1IP1L, FEM1C, S100A6, PPP3CA, TOR2A, TSC22D3, SDF2L1, ATP5MC1, MAT2A, ATP6V1E1, RAB31, SUB1, RPS2, HPRT1, MAPK14, GLG1, BTG1, GUK1, TM9SF2, WNK1, PDLIM7, SEC61B, SYNGR1, CCRL2, ORAI1, AKR1A1, DHRS3, RAB20, ARPC1B, HP1BP3, PKIB, UBE2V2, SHISA5, EXTL3, GPR65, TARDBP, MT-ND3, DIAPH1, FLI1, GDE1, STAT3, CD68, WDR1, HNRNPM, MBNL1, IGSF8, STAG2, AP2A2, NDUFA8, PTPRC, CSF2RA, SERPINE2, UFC1, LPAR6, F13A1, TNFSF13B, RAB8B, DCK, LFNG, CD52, SDC3, VWA5A, QKI, DRAP1, FCGRT, GMFG, BLNK, TGM2, HNRNPF, TANC2, APOBEC1, FOXP1, TPT1, IFNAR2, ARAP1, BET1, TMSB10, EFR3A, SIRPA, ACTB, CCL5, DGAT2, GPAT4, CD82, PPP2R5C, CD300A, SCAND1, PLK3, SLC15A3, SELENOS, NDUFA2, GTF2H2, TNFRSF1B, RNF213, SAMHD1, UBA52, DYNLT2B, GPR137B, TUBA1B, LST1, AZIN1, TGFBR2, ADGRE5, TXNIP, TMEM147, ASPH, ACTR2, IRF2BP2, RPS11, CX3CR1, KLHL9, IST1, CTDSP2, OLFML3, BACH1, KCTD12, PROS1, ATP6V0A1, EVA1B, SAT1, DUSP1, SMIM14, GLIPR1, TLE4, UCP2, WDR89, SSR3, NFXL1, ARF3, FAR1, CSTB, FABP5, WSB1, ATP5ME, BORCS6, IL6R, PSMA1, HILPDA, TNKS2, WDR45B, FTH1, API5, RPL3, ACTN4, SWAP70, TMEM106A, ACP5, PTBP3, PSMB10, HSPA9, COL14A1, CTSH, TSPAN14, IL1B, AKIRIN2, EEF2, EGR1, MSN, CKB, TAP2, BZW1, PLXNB2, TMED9, RPN1, UGCG, ANAPC16, CWC15, SNX6, ETNK1, P2RY6, LGMN, CXCL2, FOS, PPIB, NUBP1, STAB1, ZFP36, CPNE3, MTCH1, SNRPB2, ARHGAP5, YIF1A, DOK3, POLD4, ZFP36L1, ACLY, SDCBP, MPC1, CAPZA2, RAB21, SOWAHC, SLC39A1, SASH1, MT-ATP6, PLAC8, REEP3, RPS29, ELAVL1, HIF1A, DUSP22, BIN2, RANBP2, PIGT, CXCL14, FYB1, DMAC1, FAM174A, RPS7, CHD7, GPX1, RHOH, PFN1, STK17B, SF3B6, RCBTB2, PRKACB, SLC16A6, RPL37A, SGPL1, RPL6, ITGA4, HEXB, GNL3, CSRNP1, ATP6V1B2, PLEK, IL2RG, ZNRF2, ATP5F1B, PMEPA1, S100A10, RUNX3, FOSB, PSAP, CAMK1D, HNRNPK, CMPK1, CCNL1, SPI1, TMEM37, CBL, RPL14, SLFN5, RPS3, IER3IP1, RBM3, TMEM119, CAST, RPS12, HAVCR2, CADM1, NTPCR, PPP1R12C, ABI3, CD14, NFKBIA, WWP1, RSRP1, CFH, TLE1, HIPK1, NR3C1, EED, PTAFR, ZFX, MSL2, DDX3X, JAK1, CLEC6A, STRN3, CAPG, CD86, EHD4, TMED7, MCUB, EIF4A2, SET, PLXND1, RPL31, PSME2, GDF3, GPR132, MKLN1, LIPA, DNAJB9, UQCRQ, SSRP1, APP, PTMA, B3GNT8, MAPK1, SPPL3, CD33, ERGIC3, HNRNPA0, DDX6, TNFAIP3, GADD45B, CELF1, SLC25A4, NUDT16L1, IL1A, FUCA1, KLF2, CCL4, IRF1, IRF9, NINJ1, FAM120A, CYC1, PTP4A2, EEF1A1, WDR26, LAIR1, IQGAP1, CCL7, ZMYND15, RRBP1, RTN4, EMB, PIK3CD, ATP1A1, LAMP2, MCL1, ISG15, MDH2, C5AR1, FCER1G, DDOST, RPL19, PTGER4, NPM1, GET3, MGAT4A, PSMD2, TENT5C, KCNJ10, PIM1, ARL6IP1, ATP2B1, CAPN3, SNX2, ATP6AP1, RPL4, COPS9, DTX3L, HCK, ANP32E, CCT2, RPLP2, SPRED1, DNASE2, GDI2, DDB1, ITGB5, RPLP0, RHOC, SEM1, PLA2G7, DYNC1I2, MS4A7, SCIMP, RTCB, NAMPT, FBRSL1, MRPS15, UBE2L6, CDK6, TGFBR1, SLC3A2, BAD, ITGAM, NAA50, METRNL, F11R, ISCU, ATP6V0E1, HPGDS, EDEM2, CYSLTR1, QSOX1, RTF2, CCNI, RASSF5, HPS3, BNIP2, PF4, LGALS8, LPCAT2, LNPEP, PSMD13, RPL10, SRP9, VCAM1, SNAPC5, CLEC10A, MYCBP2, CORO1B, CLEC5A, BASP1, SMAD7, PDIA6, COX7C, FLNA, VPS4B, LGALS9, GMFB, OTULINL, PUM2, DENND5A, ZFP36L2, IRGM, TNFSF12, AIF1, STAT1, TMEM50A, TRIOBP, U2AF2, IER2, IKBKB, MOB1A, CXCL16, MAPK3, EIF4EBP2, BCL7B, IRF8, CD63, RPL15, SELENOK, CD36, YBX1, BHLHE41, JUN, DCP2, SOX4, RSL24D1, ATP6V1F, CCL8, TIMM8B, KLF3, PIN1, RAP1A, SP100, SERINC3, SFPQ, GRK2, RPL35A, YWHAH, HSP90B1, SERP1, ALOX5AP, APOE, TRIP12, HNRNPH1, CABIN1, CRIP1, RHOA, USP4, PLXDC2, FNDC3B, PHF3, SSB, CD47, IFI44, TAP1, CAB39, HDGF, CAMK1, PPP2R5A, SRGN, TMSB4X, SYF2, GAPDH, ZMYND11, SFT2D2, ARID1A, PARVG, SVBP, GSTO1, RNPEP, PPDPF, NFKBIZ, CCL2, RAP1B, RPS28, NXF1, EPB41L2, GRN, JUNB, VPS37B, ADIPOR1, NIP7, PPP6R3, ALYREF, SUSD6, NRROS, ABCC3, TCEAL8, TM2D2, RPS5, ADGRE1, P2RX4, ALDH2, CITED2, CCL3, ANXA6, COTL1, DAZAP2, RASSF3, ANKRD13A, PPP2CA, SRA1, VMA22, ATP1B3, BUB3, FKBP2, NOTCH2, RPS6KA3, TENT5A, MAP3K11, CD164, GAS6, TM9SF3, NCEH1, UBB, IKZF1, USP2, NFE2L2, RPS6, SPSB1, CALM2, IER3, ST8SIA4, ITGAV, MMP14, CSNK1A1, ABHD12, NCF4, CBX3, FRMD4B, FUCA2, DBI, SGK1, RBPJ, SKIL, NUCKS1, CDC42, SSR2, PPP1CA, APLP2, CEBPB, CDIPT, SURF4, ANXA1, PURB, COMT, MPP1, RPL21, MAP3K1, GID8, C1QC, GUCA1A, MFSD1, GNAI3, CTSA, S100A4, PIAS1, PTPN18, CTTNBP2NL, PBXIP1, RNASE4, ELF1, TALDO1, DDI2, CTC1, RPS21, RPS18, IRF7, RPL22, YWHAB, NRP2, BAX, TAGLN2, PPCDC, C4B, LILRA5, RPN2, ARHGEF6, HNRNPA2B1, TNRC18, CMKLR1, PTPRO, DAXX, CNDP2, TMEM242, DEGS1, SLC29A1, SGK3, PLK2, UFSP2, SEMA4D, AP2M1, TEX264, ACO1, NPNT, CTSD, RASSF2, PTPN1, C1QA, ITGAX, PCBP2, MYDGF, SLC25A3, LAP3, CCL24, ID2, MYADM, MAN2B1, RAB11A, CLTC, GNL2, IGSF6, AXL, RPL12, SMIM3, SRSF3, TGIF1, PIGQ, PLAU, APRT, CANX, NDUFA12, CD53, RASSF4, BOLA2, PPM1A, GDA, RPL38, TSPO, SGPP1, TRAFD1, PTOV1, RPS27A, USP12, RAMP1, RPS19, PLAUR, IGFBP4, POLR2K, SULF2, PTPRA, WIPF1, RNF130, LSP1, CD72, ZEB2, PTMS, ATP5F1C, LASP1, SELENOP, UHMK1, FIS1, TBC1D14, EMP3, ANXA2, SYK, FN1, VIM, IFITM2, PSMB4, GLRX3, SIAH2, CD9, LIFR, TLNRD1, AP2S1, CMTM6, SMAGP, TMPO, HDAC2, SDHB, EDF1, ELK3, SNRPB, FUS, CELF2, RAD21, G3BP2, TMEM234, LYPLA2, STAT6, COQ10B, PXDC1, NAAA, PSMB9, SBNO2, SCARB2, MAP7D1, EMC1, EHMT2, SH3BGRL, UBE2J1, RNH1, MAF, TIMM13, SERINC1, PILRA, HMGB2, SLC29A3, PLEKHO2, PDGFA, AHNAK, MAPKAPK2, IL7R, ELOF1, MSRB1, NPTN, SELENOW, RGL2, NUCLEOLIN, CEPT1, PEBP1, ARF5, RPL22L1, NMT1, ACER3, AMFR, POLR1D, EMILIN2, VAMP3, RPS6KA1, NONO, TYROBP, HNRNPA3, YPEL3, CFLAR, SP110, SREK1IP1, IER5, TSG101, KDM7A, PDCD6IP, RPL18A, TAB2, DSTN, ACTG1, CYBA, BORCS8, AMZ1, RBMS1, ARHGAP18, DDX17, S100A13, FOLR2, PIP4K2A, ENTREP1, CST3, CCR2, POU2F2, CD74, C1QB, ADAMDEC1, LDHB, MT-ND4, DTNBP1, PMAIP1, PRDX5, SMARCD2, ACSL4, PID1, SNRNP70, TMCC1, KLF6, SNRPE, TAPBP, FOSL2, ATP5MG, CEBPZOS, CYRIA, RPL29, SPTBN1, PTGS1, CD81, ATP5F1A, ARL11, PLD3, NADK, CLINT1, MRPL17, MAP1LC3B, NEURL3, TBC1D10B, EID1, ADAM15, CCR5, PTPA, CPD, SOD1, TRIM41, HIGD2A, GNPDA1, TXN, LTC4S, LAT2, RPL11, RPL41, BIRC3, ZNFX1, DST, CREG1, LPL, MARCKS, HEBP1, UQCRH, SNRPC, DNASE1L3, PPP1R15B, ARPC5, TRNAU1AP, TMEM176A, CNOT6L, NT5C, OGFR

Column: Table_2.XLSX-Cluster_2_x_Cluster_6-ID
Genes (429): TANC2, MAP7D1, FEZ2, PLAC8, MT-ND3, JMJD1C, PSAP, GLS, GAPDH, PCIF1, APLP2, HNRNPF, C1QB, HK2, LPCAT2, MAPK1, MYADM, YWHAB, TMSB10, DDX17, RBM8A, C1QA, RGS2, CFP, FLNA, CXCL2, CX3CR1, PUM2, SRSF5, HNRNPK, RPL37A, ANXA7, CELA1, SFPQ, ACTR3, SUSD3, DNASE2, RSL24D1, POU2F2, CCL2, ATP13A2, EPB41L2, BATF3, IL4R, CBX3, RCN3, DNAJB9, TYROBP, SSNA1, ARHGAP31, CDC42, SF3B1, CD302, RPL38, RPL35A, TXN, GLRX3, ITSN1, DAB2, VASP, FKBP8, RPS28, SET, UQCRH, ISG15, PMAIP1, ATP1A1, COPS9, CST3, TMED10, CCL8, HFE, BRI3, CCR1, EED, EDNRB, TARDBP, SERP1, CD93, CRIP1, TMED9, PIK3CD, NME4, PTMA, COMT, OGFR, PTP4A1, CCND2, SOCS3, EMP1, U2AF2, PLA2G2D, PCBP1, ZMAT2, SASH1, ATP5F1E, GNAI2, FOSL2, SDF2L1, ADAP2, CD81, HSP90B1, CYFIP1, FUCA2, GAS6, GATM, CKB, TUBA1C, YBX1, PDIA6, SMAGP, NME1, SSR3, RPL41, POFUT2, RTRAF, TAP1, C1QC, CELF2, CXCL16, ZC3HAV1, SNRNP70, CDK9, MS4A7, ATP5F1A, EDEM1, PPP1R15A, CACNA1A, RBPJ, SSB, GNAS, AKR1B10, GET3, TUBB6, RGS10, SLC25A3, ARPC5, WAPL, PDCD6, NAMPT, NADK, ARF5, CASP4, RSBN1L, P2RX4, CFH, SMARCD2, CORO1B, PSMD2, SAMHD1, UBB, P2RY6, STK17B, CD33, TBXAS1, CCR2, GNAI3, RPS21, YPEL3, NTAN1, CDC50A, EFHD2, PPP1R18, SHISA5, FCER1G, SIRPA, PF4, S100A4, EIF4A1, AHNAK, TIMP2, TSC22D3, DAZAP2, CCL5, ITM2B, HNRNPM, TREM2, RPLP2, SLC35B2, ITSN2, NINJ1, LPL, IL6R, SURF4, DDX6, CD63, PIM1, BLVRB, UBA1, LGALS3, IGFBP4, FLNB, FCGR2B, YWHAZ, CAPZA1, NTPCR, CYCS, BECN1, CDIPT, CAPZA2, SKAP2, CEBPG, COPS5, COPE, ORAI3, TGFBI, MOB1A, FCGRT, CTSD, IER5, TNFAIP3, TM2D2, SUB1, TIPE2, PTAFR, JARID2, RPS27A, PGK1, CTSH, PRELID1, ELF1, RHOA, NAAA, TECR, JUN, IRF2BP2, PTPRE, SERPINF1, FOLR2, RPN1, ATP6V1B2, PTPN1, RAB8B, PSME2, HPGDS, RPS26, PPP2CA, PRKCD, SNRPE, SF3B6, PRXL2B, LSM6, CTSC, HSPA1A, TRIP12, POLR2A, CLEC6A, SDC3, S100A6, KLF4, HMGB2, STAG2, TMEM86A, TMEM176A, PURB, SBF2, HEXB, CMTM3, PLEKHO2, BTG1, PSENEN, NPL, MKLN1, DBI, HIF1A, ARID1A, PPP2R5A, RPSA, TXNDC17, SSR2, SNX3, TNKS2, CSF1R, LBH, LGALS1, EEA1, LAP3, C3AR1, TGFB1, TAOK3, CTSB, ABCA1, CXCL1, CEBPD, UBTF, CANX, MANF, TMEM176B, PIGT, IFI44, VPS4B, ANXA2, CCL24, TSLP, PPIB, GM2A, KDM7A, PLTP, HNRNPDL, LASP1, CD86, CTTNBP2NL, CYRIA, WWP1, CYRIB, SGK1, TEX264, CP, P4HB, PTPRC, RASSF2, EIF4B, NR4A1, TPT1, DOCK10, DCK, RNASE4, SIGLEC1, NENF, TRAFD1, CAPG, CBL, CCL3, EHMT2, TAB2, PSMD13, MTSS1, IFNAR2, ARPC1B, ANP32E, SLK, MDFIC, GDI2, RBM3, FAM234A, IGF1, SGK3, BORCS8, STAB1, GNG2, LYPLA2, GOLGA7, CD52, ABCG1, ACTG1, NLRP3, ST8SIA4, FTH1, TMEM165, PSMB10, CD74, CD37, SAMM50, TMEM234, LFNG, BOLA2, ACTB, NAA50, NFIL3, TMPO, TAP2, HNRNPA0, HSBP1, EIF4G2, HEBP1, OLFM1, IFITM2, GPX3, PLBD1, FCGR1A, GOLPH3, PLXND1, PMP22, CCL7, MSN, SELENOP, CD68, STARD8, TMEM33, DCP2, APOE, C5AR1, CD44, PPP2R5C, LTC4S, LY6E, S100A11, EIF4EBP1, RAC2, SP100, MCL1, GRK2, IL1B, CTSA, PRUNE2, HSPA9, IST1, MAP1LC3B, GSN, TNFSF12, COX17, NCOA4, WSB1, TSPAN4, TSPAN3, COX20, WASF2, BACH1, RPL22, P2RX7, RAD21, ARAP1, BIN1, LSP1, LAPTM5, PGAM1, CEBPB, SGPP1, FXYD2, MFSD11, NDUFA12, ATP6V1E1, RAP1A, CORO1A, SELENOS, C4B, SULT1A1, SLCO2B1, DDOST

Column: Table_2.XLSX-Cluster_3_x_Cluster_6-ID
Genes (759): ST6GAL1, RHOG, IER5, SLC39A1, PTPN18, ARL4C, TSPO, GDF3, CORO1A, CCDC12, CYTIP, ITGAV, H2AZ1, RAB20, S100A13, BLVRB, TOMM20, TPT1, TMEM50A, RPL14, UBA7, HPRT1, HFE, JAML, TGFBR2, GLTP, RIN2, GADD45B, NPM1, DAZAP2, SDC4, LAT2, NR4A3, ZFAND6, PPCDC, C4B, SCAND1, CCL4, SCARB2, RASGRP2, GCNT2, PBXIP1, CTC1, ETHE1, PARVG, RASSF4, GNB1, AP2A2, PSMA1, IFITM3, CP, RALBP1, BMP2K, TMEM165, RPL15, TSPAN33, DDX60, SERPINB8, MCUB, GNG11, TMEM256, FRMD4B, RPL31, PXN, ZNRF2, MAPKAPK2, SELENOW, LMNB1, KLF6, RPS7, LDHB, ENTREP1, SGPL1, ACTG1, JARID2, ULK2, SCAMP5, TMSB10, HSPA1A, SCAMP2, KCTD12, IGF1, RP9, RAC2, NPL, TXN2, PDGFA, RNF130, SERINC3, ARPP19, SCIMP, MRC1, AKAP13, RPL19, IL1RN, TGM2, SLFN5, CFLAR, SEMA4B, DNASE1L3, TIFAB, PLAC8, CPD, NRP1, CST3, DUSP5, EEF1A1, IRF9, DST, C5AR1, FXYD2, TSLP, TAGLN2, RBMS1, ZMYND15, TMEM106A, BIN1, RGS10, SSR4, FYB1, IRF5, ABCC3, GDI2, TLR2, CSNK1G3, SYPL1, SGPP1, AXL, PLD4, FKBP1A, DOK2, RPS18, ASS1, DOCK11, ATP5MK, CAMKK2, PLAUR, SNX3, UBL3, GNGT2, RGS18, ADD1, ASB2, COTL1, TIMP2, SNRPB2, RSRP1, SLC31A1, SBNO2, ARPC1B, ATP6V0E1, ELK3, ADRB2, GSN, ARHGEF6, ATOX1, CCL7, PLK3, DAB2, UBE2J1, SULF2, TAP1, CITED2, EHD4, EPS8, ITM2B, PDCD6IP, PTOV1, G3BP2, ITSN1, SOD1, CTNND1, CEBPB, YPEL3, SULT1A1, TGFBI, SPP1, GAS2L1, TRA2A, SLAMF9, ST8SIA4, HPGDS, GATM, CXCL2, PTPRJ, IDS, AGTRAP, MALT1, LGALS9, TMEM50B, PSMB9, VCAM1, TMCC3, PLBD1, RPL39, CLEC2D, TMEM119, MMP12, CFP, ITGAM, SKIL, STAB1, CTDSP2, PKIB, EPSTI1, DDX17, IRGM, CD93, TM9SF2, ARF5, FCGR2B, RAC3, MMP14, B4GALT6, SLC29A1, ID2, CSF2RA, SMIM14, CFH, OSBPL9, SAT1, PDXK, FOLR2, BLNK, IGFBP4, CAPG, NTPCR, ZFP36L1, ADAM15, TSPAN17, ATP6AP1, HEXIM1, LAMP1, OLFM1, DENND1A, SNX30, C3AR1, SDF2, NPTN, SELENBP1, PFN1, NME4, FABP5, JUNB, PPP1R15B, NOTCH2, MAT2A, SYNGR1, GPX3, LYL1, KCNJ10, SEM1, PLA2G2D, NFKBIZ, CD14, DENND4A, LGALS3, RPS6, CD44, WASHC4, DMAC1, NR1H3, DSE, IRF8, HSPE1, CFB, RTCB, ITGAX, LYN, CD164, SIRPA, ACTR2, DHRS3, CASP4, MAN2B1, PRDX1, GDE1, S100A10, VAMP3, PLK2, JUND, RPL35, RPL21, CD74, F11R, ZFP91, PRDX4, REPS2, LAIR1, QSOX1, EIF3F, KLF4, MBNL2, CXCL1, MTSS1, VASP, OXCT1, B4GALNT1, MT-ATP6, ADGRG5, HAL, ETV1, CD82, NECAP2, CCND1, APRT, APLP2, ANXA6, LRRC3, TLE1, TLE3, METRNL, PLTP, RNH1, DCK, HERPUD1, CIB1, CCT2, RAB8B, ITGB5, MYADM, SMAGP, TALDO1, SLC43A2, TRIM35, TXNIP, IRF2BP2, HCLS1, SELENOP, CALM2, MARCKSL1, LY96, RTN4, LTB, SOCS3, CFL1, CLEC12A, ARF3, RBPJ, RPLP0, HEXB, PSD3, SNX8, NUBP1, BET1, TUBB6, SNAP23, SAMHD1, LY6E, SRGAP2, TENT5C, DYNLT2B, RGS1, HES1, MAF, CCL8, TSPAN13, EIF4A1, TPPP3, GRN, PTAFR, SBF2, EGR1, EIF4H, UBA52, NINJ1, SEMA4A, SPI1, DTNBP1, NPNT, FLOT1, TUBA1B, EMP3, LMNA, CTSD, CAB39, LPAR6, CAPN3, CCL2, SLC29A3, IL1A, CENPA, SESN1, GBP7, CCNI, IGSF8, AP2M1, PIM1, GUCA1A, RAB32, GUSB, GPR137B, CYB5A, PPP3CA, GSTO1, PILRA, DDX3X, BHLHE40, WWP1, FCGRT, EEF2, GAS6, KLF3, LAPTM5, CXCL16, SRP9, STXBP3, HCK, PF4, MYL12A, LGMN, RAB11FIP5, RAMP1, TBC1D14, APOE, CLEC5A, TCEAL9, HNRNPA3, SH3BGRL, RNF19B, IRF7, CAMK1, ATP6V0A1, RCN3, TSPAN3, RPS26, ADAMDEC1, CEBPZOS, AP1B1, TNFSF13B, TGIF1, BORCS6, RAP1B, ZFP36L2, CLK1, SDC3, FOXP1, WSB1, JUN, SOX4, PLXDC2, SLCO2B1, EMP1, CTSS, IFITM2, CD40, STARD8, SLC23A2, CHD7, ADGRE1, CD86, LBH, EDF1, STAT1, ATP5MC1, PCBP2, CMPK1, CAMK1D, ANP32A, REEP5, HSP90B1, CLTA, TENT5A, CLTC, TRIB1, RGS2, TMEM229B, IFIH1, DPYSL2, LPCAT2, CYTH1, FXYD5, CCNL1, CD37, RNF213, ARRB1, VIM, SEMA4D, ZEB2, IFNAR1, NAV1, TP53, PTPRO, ARAP1, CTSE, OLFML3, WNK1, GNAS, CTSB, RHOC, CD72, AP2S1, ITGAL, F13A1, TGFBR1, KLF2, GAPDH, NRP2, RPL10A, ZBP1, CD302, CD36, PHC2, TSPAN4, CELA1, CD47, SLC25A5, ECM1, TAPBP, IL1B, OSBPL11, IL1R2, PLXNB2, RPL18, SCN1B, PTPA, ATP2B1, LTC4S, FPR2, TCF4, SNX6, SIGLEC1, HACD4, RAB11A, ACP5, HMOX1, GAS7, RNF149, GNG12, TNFAIP2, MARCKS, NRROS, MOB1A, NEURL3, IER3, RPS19, ABCA1, ELMO1, NOTCH1, PRDX5, SLC15A3, SPSB1, ADGRE5, UBC, EMILIN2, TOB2, RUNX3, LAMP2, TRIM25, RAB5C, HDGF, CHCHD7, NMT1, SVBP, ANXA2, PRKACB, TXNDC17, PMEPA1, SYK, MS4A7, MFSD1, LST1, ARHGAP18, SSR3, SWAP70, AHNAK, MCL1, SLAMF8, LHFPL2, TBXAS1, GPR141, ATP5IF1, NAAA, OSM, TMCC1, FLNB, CCRL2, RPL3, RNF121, MPEG1, RAPH1, BIN2, RAB31, TIMD4, MRPL33, POLD4, SGK1, SPRED1, FAM234A, MSRB1, CMTM6, S100A6, SLC3A2, ELOF1, NFKBIA, TNFRSF1B, ARHGAP30, ZFP36, GPR65, AMZ1, PLA2G7, BRI3, GPR146, EMB, PPDPF, PTGS1, RPS2, CLEC10A, IDH1, NENF, DOCK10, VAMP5, TCIRG1, CANX, FTH1, HAVCR2, APOBEC1, ARHGAP31, CX3CR1, EPS15, RHEB, RAB7B, ABI3, CTSH, PPP1R12C, B3GNT8, CCR2, LIFR, IL7R, RASSF2, PROS1, DTX3L, CALU, PRR13, RNASEL, CYBA, FOSB, MPC1, S100A4, IER2, H2AZ2, CTSZ, SMIM3, SDHB, LGALS1, EDNRB, SMAD7, RNF141, RPL17, CSRNP1, UGCG, CD300A, TMCO1, CEBPD, PRXL2B, CD9, MBNL1, GLIPR1, PTP4A2, ARHGEF3, SERPINE2, RPL12, ATP5F1C, GM2A, CD52, CNDP2, LY9, HSBP1, HVCN1, BRD2, WDFY2, MPP1, SELENOK, FAM174A, BASP1, EPB41L2, ALOX5AP, CXCL14, GNL2, ASPH, LAP3, MGAT4A, DENND5A, PPFIA4, DTX4, PLAU, HILPDA, PEPD, CCL24, DNMT3A, FGL2, ADIPOR1, SP110, TMSB4X, ARSB, TYROBP, GPSM3, DGAT2, RTP4, RPS3, FOS, DSTN, RPL4, CMTM3, PDLIM7, GDA, NR4A1, PID1, PMP22, COQ10B, IL6R, YWHAH, RPL6, PDCL3, PRELID3B, MGST1, DUSP1, PRUNE2, SNX2, OCRL, ALDH2, PSAP, CD63, PAFAH1B2, RPL22L1, PARP14, GTF2H2, ABR, HNRNPH1, SRGN, NCEH1, NFXL1, EDEM2, OTULINL, CRIP1, NUPR1, TMED7, PCBP1, DPM3, UCP2, PXDC1, IVNS1ABP, REEP3, ATP1B3, APP, RAB1A, GMFG, TPP2, RGL1, PGAP6, IRF1, MGAT5, CD53, BIRC3, FKBP2, HPSE, CADM1, CSNK1E, PURA

Column: Table_2.XLSX-Cluster_0_x_Cluster_6-ID
Genes (683): RPS3, ERP29, CCNL1, MAFB, BAX, RPS2, GFRA2, DCK, CLEC10A, MATR3, RAMP1, CFH, CCR2, SMAGP, SHISA5, MAP3K1, RPL18, RGS1, TOMM22, ISG15, RPS16, B4GALT6, FUS, HINT2, SULF2, COPS9, GPR65, MT-ND4L, SLC25A3, DDX60, HCK, RPS6, SVBP, COLEC12, SNX9, NAAA, DBNL, ANXA6, RSRP1, SLFN5, RNASEL, DUSP6, CD2AP, SMC6, ZCCHC24, NOP56, RIN2, YBX1, MINDY2, TIMD4, PTBP3, PPP1R15A, HSPA5, TSC22D3, EIF3E, WWP1, SDF2L1, ATXN7L3B, RASSF2, YPEL3, TNFRSF1A, DSE, MDH1, TMEM86A, TREM2, PLA2G7, RPN2, YWHAZ, SRSF9, CDC50A, TWF1, PYCARD, MAOA, VIM, MIF, S100A4, AP1B1, FUCA1, ARL1, RPL39, SGPP1, FLOT1, LPCAT2, GNAQ, GNPDA1, SERPINB8, RPL29, ROCK2, EIF5A, GCH1, IRF1, MRPL28, ANXA7, PPP1R18, ATP5F1D, PRELID1, RPS19, COPZ1, HAL, EHD1, ALDH2, PUM2, EDNRB, GATM, HK2, CIAO2A, RCBTB2, LTC4S, FYB1, PLK2, TMEM59, CST3, EVA1B, RHOQ, MGAT1, CTNNA1, EGR1, KLHL9, RAC2, SFI1, PIN4, GLUL, NDUFA2, PRKAR1A, PPIA, FAR1, PIAS1, SNX2, CAPZA2, SLC9A9, SEMA4A, SESN1, OAT, CCL3, GRK2, RPS11, MINDY1, PPP6C, RPL27, LGALS1, PLEKHG5, CNBP, ATP6V1H, NADK, SELENOP, REPS2, RPL4, LBH, CXCL2, RPS7, ANKFY1, CAMK2D, ATP6AP1, GNAS, CORO1A, MRPS18A, CBL, MSR1, XDH, ANXA4, COPE, IL6R, RCN3, MCL1, GOLPH3, SLC6A6, AGFG1, SLC71A1, RP9, NRROS, GAPVD1, ACLY, NTPCR, CLIC1, TBCB, TUBB6, GDA, PRXL2B, PCBP1, SERPINF1, OASL, LAMP1, JAK1, KLF6, TMEM141, GPR183, LAMTOR5, CCND1, TMED5, SNAPC5, NDUFAF8, ATP5PF, POLR2J, PAPOLA, PLBD1, MS4A7, NSF, CLEC3B, ACIN1, PDIA6, MICOS10, KDM7A, RASGEF1B, TENT5A, ATP6V0A1, CSTB, FOLR2, SPI1, PLBD2, ATP1B3, DUSP3, F13A1, RPL11, MYL12A, RAB11A, ARF5, LAMP2, RPL9, KEAP1, TRPV4, VCAM1, MAT2A, CMTM7, RPS28, VAT1, PRR13, WLS, GAPDH, TMEM51, SAT1, FAM43A, HNRNPAB, POLR2A, FCGRT, HSPA9, SSR3, SCPEP1, ANP32B, APP, WDFY3, CSNK2A1, TUBA1B, LAIR1, EIF4EBP1, NRP2, TCF4, ATP5F1C, PSAP, PTPRA, EIF3K, LIFR, SLC23A2, VAPB, ATP5IF1, SERF2, RAB8B, MAT2B, RPL14, CCL5, RSL24D1, OGFRL1, CTDSP2, RPS4X, BST2, EIF4G3, SLC25A5, MRPL52, SNX30, TM9SF3, HNRNPK, USP25, TGFBR2, NME4, ARHGAP18, COLGALT1, CIITA, VPS4B, TRAFD1, ROMO1, RAB31, PPP1CA, PHB2, GM2A, RPS13, DDX17, GDI2, RPL13, RAB20, AGTRAP, IFITM2, CD14, EHMT2, KLF4, LAPTM5, JARID2, TSPO, DOK2, TCN2, ESD, ARHGEF3, PSMD2, CTSD, STARD8, SP100, NCF4, RPL34, DNAJC24, HSP90B1, ARSB, DDT, HCST, GLB1, DDX18, MRC1, PHF10, CTTNBP2NL, PRDX5, LAT2, LGMN, SELENBP1, LST1, ALKBH5, PPP3R1, TNS1, METAP2, SYPL1, ATP5MC1, CEBPB, LYVE1, HERPUD1, MT-ND3, MAF, RPS17, WSB1, GNB1, MAP7D1, UHMK1, RPS29, SEM1, UCP2, GNGT2, SNX4, SSR2, LY6E, NAMPT, MAN2A2, UQCC2, NEDD8, CD74, TECR, ISCU, JUNB, DDX6, IGFBP4, GABARAPL2, CORO1B, C4B, TNKS2, APOE, HMOX1, DNASE2, PEPD, ANXA2, GLUD1, RPS6KA3, PDCD2L, SERP1, RGS19, BIN1, FRMD4B, COX5B, RPL8, ARPP19, RPL21, ARPC1B, NAA10, C3AR1, PLTP, CLEC6A, PSMB10, PLAU, RPL17, GRN, NCF1, DNAJB9, EPS8, SIGLEC1, TM6SF1, SGK3, EMP1, RGS10, RBPJ, CLTC, HFE, HMGB1, RNASE4, P2RY6, ATP1A1, RPN1, NIBAN1, TIMP2, SNX27, HACD4, LGALS9, TBC1D14, POLR1D, PTAFR, RPS21, AFTPH, FKBP15, TXNIP, EIF3F, TFRC, RPL10, IRF2BP2, TSPAN14, ST13, CFP, H3-3B, GLS, RPL15, ELF2, APOBEC1, PLEC, NXF1, CREB5, HEXB, MRPS16, HNRNPH2, MPEG1, ATOX1, IFI27, RPL10A, EDF1, DOK3, UBB, CAST, TMEM176A, SERINC3, PLEKHB2, SRGN, SUMO2, RPL7A, OST4, MT-CO1, CD86, COX7B, ANAPC11, DNAJC3, EIF3H, RPS24, SSR4, FTH1, RPL28, ZNFX1, CD81, AXL, BNIP2, RPL32, ATF4, PGLS, TMEM176B, CD52, SP110, CCRL2, KLF2, IFNAR2, DSTN, BECN1, ABCA1, DUSP1, RTF1, AP2A2, HPGDS, N4BP1, UBL5, CCL24, OGFR, C1QB, RPS15A, PLA2G2D, ETNK1, RPL6, PPIB, PDCD6IP, TMSB4X, TIPE2, UQCRH, EDEM1, IGSF6, TMEM234, SPCS2, MGST1, ATP5MC3, PROS1, PSMB2, EIF4G2, WDR45B, IKZF1, SLC25A4, CCL4, KXD1, ITGB1, RAB11FIP5, CRIP1, CTNNBIP1, TAPBP, TM2D2, RPS26, ASNSD1, ACTG1, STAB1, IER3IP1, SNX6, MTHFS, ADAM15, NDUFB7, RPL7, SNRNP70, EPS15, RPL38, TAP2, SERTAD1, FCER1G, SNX5, TGFB1, CD72, WDR83OS, SSB, SPTBN1, LASP1, CTSS, EEF1A1, H3-3A, RPL23A, CANX, SAMD9L, SDC3, ALOX5, AIF1, HEXIM1, SH3BGRL3, NCKAP1L, UBA52, TMA7, POLD4, RPL19, B2M, HPSE, PSMD8, ETV1, CP, MOB1A, FXYD5, ATP6V1B2, TYROBP, GBP7, FXYD2, VWA5A, RPS18, HAGH, ROGDI, MARCKSL1, TMEM258, TRIP12, CLEC12A, RPL31, CD93, PSMD13, UBC, SLC15A3, CTSL, TALDO1, ELK3, ADAP2, OXCT1, ID2, RTRAF, AHNAK, SSBP4, CXCL16, GAS6, IL1B, TMSB10, RAD21, SPRED1, KDM6B, COXFA4, S100A13, TRIM25, COX8A, NFKBIB, SELENOH, NISCH, WNK1, FGL2, RPL18A, PTPRJ, PSMB4, FAM120A, MTSS1, DMAC1, COA5, ELF1, MRPL36, GNAI2, DYNLL1, SKIL, RGL1, GPX3, DAZAP2, EIF2S2, TGFBI, G3BP2, RNASEH2C, ITGB5, NFIL3, CTSB, CMKLR1, RPLP0, LPL, BASP1, TSLP, RAP2A, POU2F2, LY86, SAMHD1, RNF144B, NDUFA12, OSBPL9, GRINA, SPON1, SLC12A7, ATP6V0D1, TM9SF2, IER5, VPS35, PAK2, PIGQ, CCL8, RPL3, RPS23, MORF4L1, RPL27A, RPL37A, APLP2, CELF1, RPL24, FCGR1A, MAPK1, COX17, RAP1B, GNG5, CELA1, ITSN2, CX3CR1, CD68, NINJ1, RPL12, RPS25, C1QC, OSER1, TSEN34, MT-ND2, FGFR1, BRK1, TUT7, RPL26, PGAP6, PMP22, PEDS1, IRGM, PDGFC, RPS5, SGPL1, PLAC8, HNRNPM, TRAPPC5, ARAP1, DNM2, IFI44, PFN1, LIMD2
